Gene lists read by software from the paper's tables and supplementary files (Rummagene). Names were converted to human gene symbols, whatever the organism studied; row order is not kept.

Genes (200): CD40, RGS1, NFKBIA, SELL, KCNA3, SELE, NDP, KCNMB2, BEST1, ITGB3, IRF7, SLC1A2, CD82, IL4R, LAMP3, SLC11A2, IL18RAP, PSEN1, NOD2, P2RX7, CXCR6, AQP9, HIF1A, KCNJ2, HPN, FFAR2, IFITM1, EIF2AK2, MEP1A, TLR2, ICAM1, IL2RB, BDKRB1, GNA15, SLC7A2, TNFRSF9, ATP2A2, MET, IL15RA, TAPBP, KIF1B, IL18R1, CCL20, PDE4B, RELA, SLC4A4, EDN1, CXCL11, CD70, AXL, CSF3, ITGB8, TNFSF15, BTG2, TNFSF10, ATP2C1, BST2, CCR7, IL1R1, TNFSF9, MSR1, SLC7A1, FPR1, SCARF1, CDKN1A, PROK2, ACVR2A, AHR, C3AR1, PTGIR, NLRP3, SLC31A2, IL1B, IRF1, CXCL6, STAB1, RHOG, TLR1, CYBB, MARCO, NAMPT, IL18, ICOSLG, LYN, CCL5, ABI1, GCH1, DCBLD2, CHST2, SLC28A2, TACR3, HAS2, MYC, RTP4, IL6, NFKB1, ROS1, GP1BA, IFNGR2, SEMA4D, OLR1, SLC31A1, EMP3, TNFRSF1B, LIF, TPBG, MMP14, CCL22, CD69, APLNR, CXCL8, CCL24, F3, ABCA1, CALCRL, ATP2B1, SERPINE1, IL15, KLF6, FZD5, EBI3, IL12B, CD14, RAF1, SGMS2, IL1A, ADGRE1, MEFV, CLEC5A, PLAUR, TLR3, ACVR1B, SCN1B, PTGER2, SPHK1, LCP2, P2RY2, ADORA2B, IL10RA, LDLR, HRH1, HBEGF, LCK, IL10, GNAI3, LTA, CMKLR1, PDPN, CXCL10, NMI, INHBA, LPAR1, RNF144B, CCRL2, CSF3R, RGS16, RIPK2, GPR132, NPFFR2, C5AR1, GABBR1, VIP, PTAFR, CCL17, EREG, PTGER4, SLAMF1, MXD1, PTPRE, ADRM1, GPR183, ITGA5, TACR1, ADM, CSF1, NMUR1, SRI, TNFAIP6, CD48, SELENOS, ICAM4, TIMP1, CCL7, P2RX4, RASGRP1, OPRK1, CD55, CXCL9, IL7R, CCL2, OSM, IFNAR1, PVR, PCDH7, LY6E, OSMR, PIK3R5, IRAK2, GPC3, CX3CL1
Column: 40001_2025_2454_MOESM1_ESM.csv--Symbol

Paper: PMC11929209
